Source: Rummagene, which extracts columns of genes from supplementary tables. Genes are given as human symbols even where the study used another organism, and not in the table's order.

Genes (5): IFNA14, HBB, HBZ, CCL15, CYP2A13
Column: 1471-2148-11-226.nxml--Gene_name
Caption: the number of conversion events involving coding exons, either as donor or recipient (Table **1**)  Hot-spot genes for conversion eventsHBBHBZCCL15IFNA14CYP2A13

Paper: PMC3161012
